Source: Rummagene, which extracts columns of genes from supplementary tables. Genes are given as human symbols even where the study used another organism, and not in the table's order.

Genes (1312): A2M, AARS1, ABCA1, ABHD2, ABI3BP, ABL2, ACAA2, ACADVL, ACAN, ACAP2, ACOT7, ACSL4, ACTB, ACTG1, ACTN1, ACTN4, ACTR2, ACTR3, ADAM12, ADAMTS5, ADAR, ADGRG2, ADM, ADPRHL1, AEBP1, AGTRAP, AHNAK, AKAP13, AKR1B1, AKR1C1, AKR1C2, ALAS1, ALCAM, ALDH1A2, AMD1, ANAPC11, ANGPTL4, ANK2, ANLN, ANP32B, ANP32E, ANPEP, ANTXR1, ANTXR2, ANXA1, ANXA2, AOC2, AP1S2, AP2B1, AP2M1, AP2S1, APLP2, APOD, APOL6, AQP1, ARHGAP11A, ARHGAP21, ARHGDIB, ARID5B, ARL2, ARL3, ARL4A, ARL4C, ARL4D, ARL6IP1, ARL6IP5, ARPC1A, ARPC1B, ARPC2, ARPC3, ARPC5, ARRDC3, ASF1B, ASPM, ASPN, ATAD2, ATF3, ATF5, ATF6, ATL3, ATP13A3, ATP1B1, ATP2B1, ATP5F1B, ATP5F1C, ATP5F1E, ATP5MC3, ATP5MF, ATP5MK, ATP5PD, ATP5PF, ATP6AP2, ATP6V0B, ATP6V1B2, AURKA, AURKAIP1, AURKB, AXL, B2M, B4GALT1, BACH1, BAG3, BANF1, BARD1, BAX, BCAP29, BCAP31, BCL7C, BCLAF1, BDKRB1, BEX2, BGN, BIRC3, BIRC5, BLOC1S1, BMAL1, BMAL2, BMP2, BNIP3, BOLA3, BPGM, BRCA1, BRCA2, BRD2, BRI3, BSG, BTG1, BTG2, BUB1, BUB1B, BUB3, C11orf96, C12orf75, C1GALT1, C1R, C1S, C5orf15, CACYBP, CALD1, CALM1, CALM2, CALM3, CALU, CANX, CAPG, CAPN2, CAPNS1, CAPZB, CARHSP1, CAST, CAV1, CAVIN3, CBR1, CBX1, CBX3, CBX5, CCDC34, CCL2, CCN1, CCN5, CCN6, CCNA2, CCNB1, CCNB2, CCND1, CCND2, CCND3, CCNL1, CCPG1, CCT5, CCT6A, CCT7, CCT8, CD151, CD44, CD47, CD55, CD58, CD59, CD63, CD81, CD82, CD83, CD99, CDC20, CDC42, CDC42EP3, CDC6, CDCA3, CDCA5, CDCA8, CDH11, CDH13, CDH19, CDK1, CDK6, CDKN1A, CDKN1C, CDKN2D, CDKN3, CDO1, CEBPG, CEMIP, CENPE, CENPF, CENPH, CENPK, CENPM, CENPN, CENPQ, CENPU, CENPW, CENPX, CEP15, CEP55, CEP89, CFAP20, CFH, CFL1, CGAS, CHAD, CHCHD7, CHD2, CHEK1, CHI3L1, CHI3L2, CHLSN, CHORDC1, CHSY1, CIAO2A, CIB1, CILP, CILP2, CIP2A, CIRBP, CISD1, CISD2, CKAP2, CKAP2L, CKAP4, CKAP5, CKS1B, CKS2, CLCN3, CLEC11A, CLEC3A, CLGN, CLIC1, CLINT1, CLIP1, CLK1, CLMP, CLSPN, CLTA, CLU, CMC2, CMTM3, CNIH4, CNMD, CNN3, CNOT10, COL11A1, COL11A2, COL12A1, COL14A1, COL15A1, COL1A1, COL1A2, COL2A1, COL3A1, COL5A1, COL5A2, COL6A1, COL6A2, COL6A3, COL8A1, COLEC12, COMMD4, COMP, COPE, COPRS, COPS9, COX5A, COX6A1, COX6B1, COX6C, COX7A2, COX8A, COXFA4, CP, CPAP, CPEB4, CRIP2, CRLF1, CRTAC1, CSE1L, CSGALNACT2, CSRNP1, CSTB, CTHRC1, CTNNA1, CTNNAL1, CTSB, CTSK, CTSL, CTSZ, CXCL1, CXCL2, CXCL3, CXCL8, CYB5A, CYB5R3, CYBA, CYC1, CYCS, CYLD, CYP1B1, CYSTM1, CYTL1, DAB2, DARS1, DBI, DCLK1, DCTN2, DCTN3, DDIT3, DDIT4L, DDR2, DDX21, DDX39A, DECR1, DEK, DEPDC1, DEPP1, DGKI, DHFR, DIAPH3, DKK1, DKK3, DLGAP5, DNAJA1, DNAJA4, DNAJB1, DNAJB4, DNAJB9, DNAJC15, DNAJC3, DNAJC9, DNMT1, DPM2, DPT, DPYSL3, DRAP1, DSP, DTL, DTYMK, DUSP1, DUSP23, DUSP6, DUT, DYNC1I2, DYNC2I2, DYNLRB1, EBP, ECHS1, ECM1, ECRG4, ECT2, EDIL3, EEF2, EFEMP1, EGLN3, EGR1, EGR2, EIF1, EIF1B, EIF2AK2, EIF2S2, EIF3J, EIF4A2, EIF4A3, EIF4EBP1, EIF5A, EIF5B, ELK3, ELOB, ELOVL1, EMP1, EMP2, EMP3, ENAH, ENG, ENO1, ENO2, EPAS1, EPS8, ERH, ERLIN1, ERRFI1, ESCO2, ESD, ETFA, ETS1, ETS2, EXOSC8, EZH2, EZR, F13A1, FABP5, FADS1, FADS2, FAM107B, FAM111A, FAM111B, FAM114A1, FAM162A, FAM177B, FAM180A, FANCI, FAP, FBN1, FBXO5, FDFT1, FDPS, FGF1, FGF2, FGF7, FGFBP2, FHL2, FIBP, FKBP1A, FLNA, FLOT1, FMOD, FNDC1, FNIP2, FOS, FOSB, FOSL1, FOXO3, FOXP1, FRMD6, FSTL1, FTH1, FTL, FUCA2, FXYD5, GADD45A, GADD45B, GADD45G, GADD45GIP1, GALNT7, GAPDH, GAS2L3, GBP1, GCLM, GDF15, GEM, GFPT1, GFPT2, GGCT, GGH, GINS2, GJA1, GLO1, GLRX3, GLUL, GMNN, GMPS, GNAI2, GNB4, GNG11, GNG5, GOLM1, GOT1, GPAA1, GPNMB, GPRC5A, GPX3, GPX4, GREM1, GSPT1, GSTO1, GSTP1, GTF3A, GTPBP4, GTSE1, GUK1, H1-0, H1-1, H1-2, H1-3, H1-4, H1-5, H2AC12, H2AC14, H2AC20, H2AZ1, H2AZ2, H3-3A, H3C2, H4C3, HACD2, HACD3, HAPLN1, HAT1, HAUS1, HCFC1R1, HDGF, HELLS, HES1, HHIP, HIF1A, HIGD1A, HIGD2A, HINT1, HINT2, HIVEP1, HIVEP2, HJURP, HLA-E, HMGB1, HMGB2, HMGB3, HMGCR, HMGCS1, HMGN1, HMGN2, HMGN3, HMMR, HMOX1, HNRNPAB, HNRNPR, HP1BP3, HPF1, HPRT1, HSBP1, HSP90AA1, HSP90AB1, HSPA1A, HSPA1B, HSPA4, HSPA5, HSPA6, HSPA8, HSPA9, HSPB1, HSPD1, HSPE1, HSPH1, HTRA1, IARS1, ICAM1, ICMT, ID1, ID2, ID3, IDH2, IDI1, IER2, IER3, IER5, IFI16, IFI6, IFIT1, IFIT3, IFITM1, IFITM2, IFITM3, IFNAR1, IFRD1, IFT22, IFT25, IGF2, IGFBP3, IGFBP4, IGFBP5, IGFBP7, IKBIP, IL11, IL1R1, IL32, IL6ST, ILF2, IMMT, INHBA, INSIG1, INTS6, IPO7, IQGAP3, IRF1, ISG15, ISLR, ISOC2, ITGA11, ITGA5, ITGAE, ITGB1, ITGB3BP, IVNS1ABP, JAK1, JPT1, JUN, JUNB, JUND, KCNMA1, KDELR3, KDM7A, KIAA1217, KIF11, KIF14, KIF15, KIF20A, KIF20B, KIF23, KIF2C, KIF4A, KIF5B, KIF5C, KIFC1, KLF10, KLF2, KLF3, KLF4, KLF6, KLHL21, KNL1, KNSTRN, KPNA2, KRT16, KRT17, LAMA4, LAMTOR2, LARP4, LBH, LCN2, LDHB, LGALS1, LHFPL2, LIMA1, LMAN1, LMAN2, LMF2, LMNA, LMO7, LRIF1, LRP1, LRR1, LRRC15, LRRC2, LRRC8C, LRRCC1, LRRFIP1, LSM2, LSM3, LSM4, LSM5, LTBP1, LTBP2, LY6E, MACROH2A1, MAD2L1, MAD2L2, MAFB, MAFF, MAGOHB, MAN1A1, MANF, MAP1B, MAP3K20, MAP4, MAP4K4, MARCKS, MASTL, MBD4, MBNL2, MCL1, MCM3, MCM4, MCM5, MCM6, MCM7, MCUB, MCUR1, MDH1, MDH2, MDM2, ME1, MEA1, MEDAG, MELK, MET, MFAP4, MGME1, MGP, MGST3, MIA, MICOS10, MIDN, MIS18BP1, MKI67, MKNK2, MMP13, MMP14, MMP2, MMP3, MND1, MOK, MRPL14, MRPL18, MRPL23, MRPL41, MRPL51, MRPL52, MRPS15, MRPS16, MSH2, MSMO1, MSN, MT-ATP6, MT-ATP8, MT-CO1, MT-CO2, MT-CO3, MT-CYB, MT-ND1, MT-ND4, MT-ND4L, MT1E, MT1F, MT1G, MT1H, MT1M, MT1X, MT2A, MTCH1, MTCH2, MTHFD1, MTHFD2, MXD1, MXRA5, MXRA8, MYADM, MYBL1, MYC, MYH9, MYL12A, MYL12B, MYL6, MYL9, MYLIP, MYLK, MYO10, MYO1B, MYOF, MZT1, MZT2A, MZT2B, NAA38, NAA50, NAMPT, NAP1L4, NBL1, NCAM1, NCAPD2, NCAPD3, NCAPG, NCAPG2, NDC80, NDEL1, NDRG1, NDUFA12, NDUFA6, NDUFAF3, NDUFB1, NDUFB10, NDUFB11, NDUFB2, NDUFB4, NDUFB6, NDUFS6, NDUFS8, NEDD8, NEDD9, NEK2, NENF, NEU1, NFATC2, NFKBIA, NFKBIZ, NIBAN1, NIFK, NIP7, NMB, NME1, NOLC1, NOP16, NOTCH2, NPC2, NQO1, NR3C1, NR4A1, NR4A2, NREP, NRIP1, NRIP3, NRM, NRP2, NSD2, NT5E, NUCB2, NUCKS1, NUDCD2, NUDT1, NUDT4, NUF2, NUFIP2, NUSAP1, NUTF2, OAZ1, OGN, OLFM1, OLFML2B, ORC6, ORMDL1, OSR2, OSTC, OTUD1, OTUD4, P4HA1, P4HB, PA2G4, PABPC1, PAFAH1B3, PAICS, PALLD, PAPOLA, PARK7, PARP1, PARP14, PARPBP, PAXBP1, PAXX, PBK, PCF11, PCLAF, PCMT1, PCNA, PCOLCE, PCOLCE2, PCSK1, PDAP1, PDCD4, PDCD5, PDE4B, PDGFRA, PDK4, PDLIM7, PDPN, PDZD11, PEA15, PEAK1, PEG10, PFKFB3, PFN1, PGAM1, PHACTR4, PHF19, PHLDA2, PHPT1, PHTF2, PIMREG, PIN1, PITPNB, PKM, PLA2G2A, PLAC9, PLAU, PLAUR, PLIN2, PLK2, PLOD1, PLP2, PLS3, PLSCR1, PMAIP1, PMM1, PMP22, PNRC1, POGLUT3, POLD2, POLR2E, POLR2J, POLR2L, POSTN, PPIA, PPIB, PPIC, PPIF, PPM1G, PPP1CA, PPP1R10, PPP1R14B, PPP1R14C, PPP1R15A, PPP1R3C, PPP2R5C, PRAF2, PRC1, PRDX3, PRDX4, PRELP, PREPL, PRG4, PRIM1, PRKDC, PRR11, PRRC2C, PRRX1, PRSS23, PSAT1, PSIP1, PSMA4, PSMA7, PSMB2, PSMB3, PSMB5, PSMB6, PSMB7, PSMC3, PSMC5, PSMD1, PSMD14, PSMD2, PSMD8, PSME1, PSME2, PSME3IP1, PTBP3, PTGER2, PTGES3, PTGR1, PTGS2, PTMA, PTMS, PTN, PTP4A2, PTTG1, PTTG1IP, PTX3, RAB13, RAB31, RAB32, RAB7A, RAC1, RACGAP1, RAD21, RAD51AP1, RALB, RALBP1, RALY, RAN, RANBP1, RAPGEF2, RARRES1, RASD1, RASSF1, RB1, RBBP6, RBBP7, RBBP8, RBM22, RBPJ, RBX1, RCAN1, RCN2, RCN3, RDX, RECQL, RFC2, RFC3, RFC4, RFC5, RGS16, RGS2, RGS3, RHEB, RHOA, RHOB, RHOC, RIGI, RIMS2, RNASEH2B, RND3, RNH1, RORA, RPA2, RPA3, RPL12, RPL13A, RPL21, RPL26L1, RPL3, RPL31, RPL36, RPL37, RPL37A, RPL39L, RPLP1, RPLP2, RPN1, RPS13, RPS16, RPS19, RPS21, RPS27, RPS27L, RRAD, RRM1, RRM2, RRP15, RSL1D1, RSL24D1, RSPO2, RSRC2, RSRP1, RSU1, RTN3, RTN4, RUNX1, RUVBL2, RYBP, S100A1, S100A10, S100A11, S100A16, S100A2, S100A3, S100A4, S100A6, SAA1, SAA2, SACS, SAE1, SAT1, SCARA3, SCARB2, SCRG1, SDC2, SEL1L, SELENOW, SEMA3A, SEMA3C, SERBP1, SERF2, SERPINA1, SERPINA5, SERPINE1, SERPINE2, SERPINF1, SERPING1, SERPINH1, SERTAD1, SERTAD2, SESN2, SET, SGCB, SGK1, SGMS2, SGO1, SGO2, SH3BGRL3, SH3KBP1, SHCBP1, SIGMAR1, SIVA1, SKA1, SKA2, SKA3, SKIL, SLBP, SLC16A1, SLC20A1, SLC25A37, SLC25A39, SLC25A5, SLC27A2, SLC38A1, SLC39A14, SLC7A11, SLC7A2, SLC9D1, SLFN5, SLPI, SMC1A, SMC2, SMC3, SMC4, SMIM26, SMOC1, SMOC2, SMS, SNAI1, SNORC, SNRPB, SNRPC, SNRPD1, SNRPD2, SNRPD3, SNRPG, SNTB2, SNX6, SNX7, SOCS3, SOD2, SOX4, SOX9, SP100, SPAG5, SPAG9, SPARC, SPART, SPATS2L, SPC25, SPCS3, SPDL1, SPOCK1, SPP1, SPTY2D1, SQLE, SRFBP1, SRM, SRP9, SRPRA, SRPX2, SRSF7, SSR3, SSR4, SSRP1, ST3GAL1, STAT1, STEAP4, STIP1, STK17A, STK17B, STK38L, STMN1, STMP1, STX2, SUCLG1, SULF1, SUMO2, SUMO3, SURF4, SVIL, SYNE1, SYNE2, SYNJ2, SYPL1, TACC3, TAGLN2, TALDO1, TBCB, TCEA1, TCF19, TECR, TENT5A, TEX30, TFDP1, TGFB2, TGFBI, TGIF1, TGM2, THBD, THBS1, THBS2, THY1, TIAM2, TIMM10, TIMP1, TIMP2, TIMP3, TIPARP, TIPRL, TK1, TKT, TM4SF1, TMEM106C, TMEM109, TMEM14A, TMEM14C, TMEM160, TMEM18, TMEM41B, TMEM50A, TMEM97, TMOD3, TMPO, TMSB10, TMSB4X, TMT1A, TMX1, TNC, TNFAIP3, TNFAIP6, TNFAIP8, TNFRSF10B, TNFRSF11B, TNFRSF12A, TOP1, TOP2A, TOPBP1, TP53BP2, TPGS2, TPI1, TPM1, TPM2, TPM3, TPM4, TPPP3, TPRKB, TPST1, TPX2, TRA2A, TRA2B, TREM1, TRIB1, TRIB3, TRIO, TRIP13, TSPAN2, TSPAN3, TSPYL2, TTK, TUBB, TUBB4B, TUBB6, TUBG1, TUSC3, TXN, TXNDC17, TXNDC9, TXNIP, TXNL4A, TXNRD1, TYMS, UBB, UBC, UBE2A, UBE2C, UBE2I, UBE2L3, UBE2S, UBE2T, UBE2V2, UCHL5, UFD1, UFM1, UGCG, UGDH, UGP2, ULBP1, ULBP2, UQCC2, UQCRC1, UQCRFS1, UQCRQ, USP1, VCAN, VCL, VDAC1, VDAC2, VDAC3, VEGFA, VIM, VKORC1, VPS29, VRK1, WARS1, WASHC3, WDR43, WDR76, WHRN, WTAP, XBP1, XPO1, XPOT, XRCC5, XRN2, YARS1, YBX1, YIF1B, YWHAB, YWHAG, YWHAH, YWHAQ, ZBTB2, ZC3H12A, ZC3H12C, ZC3HAV1, ZEB2, ZFAND2A, ZFP36, ZFP36L1, ZFP36L2, ZFR, ZMIZ1, ZNF367, ZNF644, ZNFX1, ZWILCH, ZWINT
Column: DataSheet4.XLSX-Sheet1-Supplementary_Table_3_DEGs_among_the_7_chondrocyte_subpopulations_defined_in_NP
Caption: Click here for additional data file

Genes (1770): A2M, AAMDC, ABCA1, ABCF1, ABHD12, ABHD2, ABI1, ABI3BP, ABL2, ABRACL, ACAA2, ACADVL, ACAN, ACAT2, ACOT7, ACSL4, ACTB, ACTG1, ACTN1, ACTN4, ACTR1A, ACTR2, ACTR3, ADAM12, ADAM15, ADAM9, ADAMTS2, ADAMTS5, ADM, ADPRHL1, ADSS2, AEBP1, AGTRAP, AHNAK, AKAP9, AKR1A1, AKR1B1, AKR1C1, AKR1C2, AKR7A2, ALCAM, AMD1, ANAPC11, ANAPC13, ANG, ANGPTL4, ANK2, ANKH, ANKLE2, ANKRD28, ANLN, ANO6, ANP32A, ANP32B, ANP32E, ANPEP, ANTXR1, ANTXR2, ANXA2, ANXA5, ANXA6, AOC2, AP1S1, AP1S2, AP2B1, AP2M1, AP2S1, APLP2, APMAP, APOD, APOL6, APP, APPL2, APRT, AQP1, ARF1, ARF5, ARF6, ARHGAP11A, ARL16, ARL2, ARL3, ARL4A, ARL4C, ARL6IP5, ARPC1A, ARPC1B, ARPC2, ARPC3, ARPC4, ARPC5, ARPC5L, ARRDC3, ASF1B, ASPH, ASPM, ASPN, ASS1, ATAD2, ATG3, ATL3, ATP2B1, ATP2B4, ATP5F1A, ATP5F1B, ATP5F1C, ATP5F1D, ATP5F1E, ATP5MC2, ATP5MC3, ATP5MF, ATP5MG, ATP5MK, ATP5PB, ATP5PD, ATP5PO, ATP6AP2, ATP6V0B, ATP6V0D1, ATP6V0E1, ATP6V1D, AUP1, AURKA, AURKAIP1, AXL, B2M, B4GALT1, B4GALT5, BAALC, BACH1, BAG2, BAMBI, BANF1, BARD1, BASP1, BAX, BAZ1A, BCAP29, BCAP31, BCAS2, BCAT1, BCL2A1, BCL3, BCL6, BCL7C, BDKRB1, BEND6, BEX2, BEX3, BEX4, BEX5, BGN, BHLHE40, BHLHE41, BIRC2, BIRC3, BIRC5, BLOC1S1, BLVRA, BMAL2, BMP2, BMPR2, BNIP3, BPGM, BRCA1, BRCA2, BRI3, BRK1, BSG, BTG2, BUB1, BUB1B, BUB3, BUD23, C10orf90, C11orf96, C12orf57, C12orf75, C19orf53, C1GALT1, C1QBP, C1QTNF1, C1QTNF3, C1R, C1orf122, C1orf21, C5orf15, CA5B, CA9, CACYBP, CADM1, CALD1, CALM1, CALM3, CALU, CAMK1D, CAP1, CAPG, CAPN2, CAPNS1, CAPS, CAPZB, CARD19, CARHSP1, CASP4, CAST, CAV1, CAV2, CAVIN1, CAVIN3, CBR1, CBX1, CBX3, CBX5, CCDC124, CCDC167, CCDC34, CCDC59, CCDC7, CCDC80, CCDC85B, CCDC88A, CCDC90B, CCL2, CCN1, CCN6, CCNA2, CCNB1, CCNB2, CCND1, CCND3, CCNH, CCT4, CCT5, CCT7, CCT8, CD151, CD276, CD44, CD47, CD55, CD58, CD59, CD63, CD70, CD81, CD82, CD83, CD9, CD99, CDC123, CDC20, CDC42, CDC42EP3, CDC6, CDCA3, CDCA8, CDH11, CDH13, CDH19, CDK1, CDK16, CDK6, CDKN1A, CDKN1C, CDKN2C, CDKN2D, CDKN3, CDO1, CDV3, CEMIP, CENPE, CENPF, CENPH, CENPK, CENPM, CENPN, CENPU, CENPW, CENPX, CEP15, CEP170, CEP55, CEP89, CERCAM, CFAP20, CFAP210, CFH, CFL1, CGAS, CGGBP1, CHAC1, CHAD, CHCHD3, CHCHD7, CHD2, CHI3L1, CHI3L2, CHMP1B, CHORDC1, CHST3, CIAO2A, CIB1, CILP, CIP2A, CIRBP, CISD1, CISD2, CKAP2, CKAP2L, CKAP4, CKAP5, CKS1B, CKS2, CLCF1, CLEC11A, CLEC3A, CLEC3B, CLIC1, CLIC4, CLMP, CLPP, CLSPN, CLTA, CMAS, CMC2, CMTM3, CNIH4, CNMD, CNN3, CNRIP1, COA3, COL11A2, COL12A1, COL14A1, COL15A1, COL1A1, COL1A2, COL2A1, COL3A1, COL5A1, COL5A2, COL6A1, COL6A2, COL6A3, COL8A1, COL9A2, COL9A3, COLEC12, COMMD4, COMMD6, COMMD9, COMP, COPE, COPRS, COPS6, COPS8, COPS9, COX17, COX4I1, COX5A, COX6A1, COX6B1, COX6C, COX7A2, COX7C, COX8A, COXFA4, COXFA4L2, CP, CPAP, CPE, CPPED1, CREB3L1, CRIP2, CRLF1, CRTAC1, CRTAP, CRYAB, CRYBG1, CSE1L, CSF1, CSNK2B, CSRP2, CST3, CSTB, CTH, CTHRC1, CTNNA1, CTNNAL1, CTR9, CTSA, CTSB, CTSK, CTSZ, CTTNBP2NL, CWF19L2, CXCL2, CXCL3, CXCL8, CYB5B, CYB5R3, CYBA, CYC1, CYLD, CYP1B1, CYTL1, DAB2, DAP3, DARS1, DBI, DBNL, DCLK1, DCN, DCTN2, DCTN3, DCTPP1, DDIT4L, DDX1, DDX21, DDX39A, DDX3X, DDX3Y, DDX5, DDX6, DECR1, DEFB1, DEK, DENR, DEPDC1, DEPP1, DGCR6L, DGKI, DHCR24, DHFR, DHRS7, DIAPH3, DKK1, DKK3, DLC1, DLGAP5, DMKN, DNAJA1, DNAJA4, DNAJB11, DNAJB4, DNAJB6, DNAJB9, DNAJC1, DNAJC15, DNAJC9, DNMT1, DPM2, DPT, DPYSL2, DPYSL3, DRAP1, DSP, DSTN, DTL, DTX3L, DTYMK, DUSP1, DUSP10, DUSP14, DUSP23, DUT, DYNC1I2, DYNC2I2, DYNLRB1, E2F7, EBAG9, EBP, ECHS1, ECI1, ECM1, ECM2, ECRG4, ECT2, EDIL3, EEF1A1, EEF1B2, EFEMP2, EFHD2, EGLN3, EGR2, EGR3, EHD2, EID1, EIF1, EIF1AY, EIF1B, EIF2AK1, EIF2AK2, EIF3H, EIF3I, EIF4A2, EIF4A3, EIF4B, EIF4E2, EIF4EBP1, EIF5, EIF5A, EIF6, ELAVL1, ELK3, ELL2, ELOB, ELOVL1, ELOVL6, EMC4, EMD, EMP3, ENAH, ENG, ENO1, ENO2, ENSA, EPB41L3, EPS8, ERH, ERI3, ERLEC1, ERLIN1, ESCO2, ESD, ETFA, ETFB, ETS1, EVA1B, EXOSC8, EZH2, F13A1, F3, FAAP20, FABP5, FADS1, FADS2, FAM111A, FAM111B, FAM114A1, FAM162A, FAM174C, FAM177B, FAM180A, FAM3C, FANCI, FAP, FAU, FBN1, FBXO2, FBXO5, FBXO9, FDFT1, FDPS, FERMT1, FERMT2, FGF2, FGF7, FGFBP2, FGFR1OP2, FHL1, FHL2, FIBP, FILIP1L, FKBP10, FKBP1A, FKBP4, FLNA, FLOT1, FLT1, FMOD, FNDC1, FNIP2, FOSB, FOSL1, FOXC1, FOXP1, FRMD6, FRZB, FSTL1, FTH1, FTL, FTSJ1, FUCA2, FUS, FXYD5, FXYD6, G6PC3, GABARAPL1, GABARAPL2, GADD45G, GADD45GIP1, GALK1, GALNT5, GALNT7, GAPDH, GAS2L3, GBP1, GDI2, GFPT1, GFPT2, GGCT, GGH, GINM1, GINS2, GJA1, GJC1, GLO1, GLRX3, GLRX5, GLT8D2, GLUL, GMNN, GMPS, GNAI2, GNAS, GNB1, GNB2, GNB4, GNG11, GNG5, GNPNAT1, GOLGB1, GOLM1, GPAA1, GPC6, GPNMB, GPRC5A, GPX1, GPX3, GPX4, GPX7, GPX8, GREM1, GRN, GRPEL1, GSPT1, GSTO1, GSTP1, GTF2B, GTF3A, GTF3C6, GTSE1, GUK1, GYPC, H1-0, H1-1, H1-10, H1-2, H1-3, H1-4, H1-5, H2AC12, H2AC14, H2AJ, H2AZ1, H2AZ2, H3-3A, H3-3B, H3C2, H4C3, HACD3, HAPLN1, HAPLN3, HAUS1, HBP1, HCFC1R1, HDAC2, HDDC2, HDGF, HDGFL3, HEBP2, HELLS, HERPUD1, HES1, HEXIM1, HHIP, HHIPL2, HIGD1A, HIGD2A, HINT1, HINT2, HIVEP1, HIVEP2, HJURP, HLA-E, HM13, HMCN1, HMG20B, HMGA1, HMGB1, HMGB2, HMGB3, HMGCR, HMGCS1, HMGN1, HMGN2, HMGN3, HMMR, HMOX1, HNRNPA1, HNRNPA2B1, HNRNPAB, HNRNPH1, HNRNPL, HNRNPR, HOMER3, HOXB7, HP1BP3, HPF1, HPRT1, HRAS, HRH1, HSBP1, HSD17B12, HSP90B1, HSPA1B, HSPA2, HSPA4, HSPA6, HSPA9, HSPB1, HSPH1, HTRA1, HYCC1, IARS2, ICAM1, ICMT, ID1, ID2, ID3, IDH2, IDH3B, IDH3G, IDI1, IER2, IER3, IFI16, IFI27, IFI6, IFIH1, IFIT1, IFIT2, IFIT3, IFITM1, IFITM2, IFITM3, IFNAR1, IFNGR2, IFT25, IFT57, IGF2, IGFBP3, IGFBP5, IGFBP6, IGFBP7, IKBIP, IL11, IL1R1, IL32, IL6ST, IMMT, INHBA, INO80C, INTS6, IPO7, IQGAP3, IRF1, IRS2, ISG15, ISLR, ISOC2, ITGA11, ITGA5, ITGA6, ITGAE, ITGAV, ITGB1, ITGB3BP, ITGB5, ITGBL1, ITIH6, ITM2A, ITM2C, ITPA, JAK1, JMJD1C, JOSD1, JOSD2, JPT1, JUN, KDELR1, KDELR2, KDELR3, KDM5B, KDM7A, KIAA1217, KIF11, KIF15, KIF20A, KIF20B, KIF23, KIF2C, KIF4A, KIF5B, KIF5C, KIFC1, KLF3, KLF4, KLF6, KNL1, KNSTRN, KPNA2, KPNB1, KTN1, KXD1, LACTB, LAMA4, LAMB1, LAMB3, LAMP1, LAMTOR2, LDHA, LDHB, LGALS1, LGALS3, LGALSL, LHFPL2, LIMA1, LIMS1, LITAF, LMAN1, LMAN2, LMF2, LMNA, LNX1, LOXL1, LOXL2, LPP, LRIF1, LRP10, LRR1, LRRC15, LRRC17, LRRC59, LRRC8C, LRRFIP1, LRRFIP2, LSM2, LSM3, LSM4, LSM5, LTBP1, LUM, LY6E, MACROH2A1, MAD2L1, MAD2L2, MAF, MAFB, MAGOHB, MAMDC2, MAN1A1, MANF, MAP1A, MAP1B, MAP1LC3B, MAP3K20, MAP4, MAP4K4, MAPK6, MAPKAP1, MARCKS, MAST4, MASTL, MATN2, MCM3, MCM4, MCM5, MCM6, MCM7, MCRIP1, MCTS1, MCUB, MCUR1, MDH1, MDH2, MDK, MEA1, MEF2C, MEF2D, MELK, MESD, MET, METTL9, MFAP2, MFAP3L, MFAP4, MFGE8, MGLL, MGME1, MGP, MGST3, MIA, MICA, MICOS10, MICOS13, MIDN, MIS18BP1, MKI67, MKNK2, MLEC, MLF2, MMAB, MMP13, MMP14, MMP2, MMP3, MORF4L1, MRPL13, MRPL14, MRPL17, MRPL18, MRPL23, MRPL27, MRPL33, MRPL37, MRPL41, MRPL51, MRPL52, MRPL55, MRPL57, MRPS15, MRPS16, MRPS34, MRPS5, MSANTD3, MSH2, MSMO1, MSN, MSRB1, MT-ATP6, MT-ATP8, MT-CO1, MT-CO2, MT-CO3, MT-CYB, MT-ND1, MT-ND3, MT-ND4, MT-ND4L, MT-ND5, MT1E, MT1F, MT1G, MT1X, MT2A, MTCH1, MTCH2, MTIF3, MVB12A, MX1, MXRA5, MXRA8, MYBL1, MYC, MYDGF, MYH9, MYL12A, MYL12B, MYL6, MYL9, MYLK, MYO10, MYO1B, MYO1C, MYO1D, MYOF, MZT1, MZT2A, MZT2B, NAA10, NAA20, NAA38, NAA50, NACA, NAF1, NANS, NAP1L4, NASP, NAV1, NBL1, NCAM1, NCAPD2, NCAPD3, NCAPG, NCAPG2, NDC80, NDFIP1, NDN, NDRG2, NDUFA11, NDUFA12, NDUFA2, NDUFA6, NDUFAF3, NDUFB10, NDUFB11, NDUFB2, NDUFB4, NDUFB6, NDUFB7, NDUFB8, NDUFC1, NDUFC2, NDUFS3, NDUFS6, NDUFS8, NEBL, NEDD8, NEDD9, NEK2, NENF, NFAT5, NFATC2, NFE2L2, NFKB1, NFKBIA, NFKBIZ, NHERF2, NHP2, NICOL1, NINJ1, NME1, NME4, NOCT, NOL7, NOP16, NOP58, NOVA1, NPC2, NPM1, NQO1, NR4A2, NR4A3, NRBP1, NREP, NRIP1, NRIP3, NRM, NRP2, NSD2, NT5DC2, NT5E, NTAN1, NTRK2, NUCB2, NUCKS1, NUDCD2, NUDT1, NUDT5, NUF2, NUFIP2, NUPR1, NUSAP1, NUTF2, NXF1, OAF, OAT, OAZ1, ODC1, OGN, OLA1, OLFM1, OLFML2B, OMD, OPTN, ORC6, ORMDL2, OST4, OSTC, OTUD1, OTUD4, P3H1, P3H2, P4HA1, P4HB, PA2G4, PABPC1, PAFAH1B3, PAICS, PAK1, PAK2, PALLD, PAPSS2, PARK7, PARP1, PARP14, PARVA, PARVB, PAXX, PBK, PCDH10, PCDHB4, PCF11, PCLAF, PCMT1, PCNA, PCOLCE, PCOLCE2, PCSK1, PDAP1, PDCD4, PDCD5, PDGFA, PDGFRA, PDGFRB, PDHB, PDIA3, PDIA4, PDIA6, PDLIM4, PDLIM7, PDXK, PDZD11, PEA15, PEAK1, PEG10, PEG3, PELI1, PEMT, PFDN5, PFKP, PFN1, PGAM1, PGF, PGK1, PGLS, PGM1, PGM2L1, PGP, PGRMC1, PHACTR4, PHB1, PHB2, PHF19, PHLDA1, PHLDA2, PHPT1, PICALM, PIMREG, PIN1, PITPNB, PKM, PLA2G2A, PLAC9, PLAU, PLAUR, PLEKHA4, PLEKHB2, PLIN3, PLK1, PLK2, PLOD1, PLOD3, PLP2, PLS3, PLSCR1, PMAIP1, PMM1, PNISR, PNRC1, POGLUT3, POLD2, POLD3, POLE4, POLR2E, POLR2G, POLR2J, POLR2L, POMP, POSTN, PPA1, PPDPF, PPIA, PPIB, PPIC, PPM1G, PPP1CA, PPP1R10, PPP1R14B, PPP1R15A, PPP1R3C, PPP1R7, PPP2R1A, PPP2R3A, PPP2R5C, PRADC1, PRAF2, PRC1, PRDX1, PRDX2, PRDX3, PRDX5, PRELP, PRG4, PRIM1, PRKDC, PRKRA, PRMT1, PRMT2, PRR11, PRRX1, PRSS23, PSAP, PSENEN, PSIP1, PSMA1, PSMA2, PSMA4, PSMA7, PSMB2, PSMB3, PSMB5, PSMB6, PSMB7, PSMC3, PSMC5, PSMD1, PSMD14, PSMD2, PSMD4, PSMD7, PSMD8, PSME1, PSME2, PSME3IP1, PTGER2, PTGES, PTGS2, PTMA, PTMS, PTN, PTP4A1, PTP4A2, PTPN1, PTPRA, PTTG1, PTTG1IP, PTX3, PWP1, PYURF, RAB10, RAB11A, RAB13, RAB31, RAB32, RAB34, RAB5C, RAB7A, RAB8A, RAB8B, RABAC1, RAC1, RACGAP1, RAD21, RAD23A, RAD23B, RAD51AP1, RALA, RALB, RALBP1, RALY, RAN, RANBP1, RANBP2, RAP1B, RASD1, RB1, RBBP6, RBBP7, RBBP8, RBM3, RBMS1, RBMX, RBP4, RBPJ, RBX1, RCN2, RCN3, RDH11, RDX, RECQL, REEP3, REL, RER1, RFC2, RFC3, RFC4, RGCC, RGS16, RGS2, RGS3, RHEB, RHOA, RHOB, RHOBTB3, RHOC, RIGI, RIN2, RIPK2, RNASEH2B, RND3, RNF130, RNF145, RNF149, RNH1, RORA, RPA3, RPL11, RPL13, RPL13A, RPL14, RPL15, RPL18, RPL19, RPL21, RPL23, RPL23A, RPL24, RPL26L1, RPL27A, RPL3, RPL31, RPL32, RPL34, RPL35A, RPL36AL, RPL37, RPL37A, RPL38, RPL39L, RPL4, RPL5, RPL6, RPL7, RPL7A, RPL8, RPL9, RPLP1, RPLP2, RPN1, RPN2, RPS11, RPS12, RPS13, RPS14, RPS16, RPS18, RPS2, RPS20, RPS21, RPS25, RPS27, RPS27A, RPS29, RPS3, RPS3A, RPS4X, RPS4Y1, RPS5, RPS6, RPS7, RPS8, RPS9, RPSA2, RRAD, RRAGA, RRAS, RRM1, RRM2, RRP36, RSL24D1, RSPO2, RSRC2, RSU1, RTL8C, RTN4, RUVBL2, RWDD1, RYBP, S100A1, S100A10, S100A11, S100A13, S100A16, S100A2, S100A3, S100A4, S100A6, S100B, SACS, SAE1, SAMD9, SAP30, SC5D, SCAND1, SCARA3, SCARB2, SCD, SCIN, SCP2, SCRG1, SDC4, SDCBP, SDF2L1, SDHC, SEC13, SEC31A, SEC61G, SELENOF, SELENOH, SELENOK, SELENOM, SELENOS, SELENOW, SEMA3C, SERBP1, SERF2, SERPINA1, SERPINA5, SERPINB6, SERPINE2, SERPINF1, SERPINH1, SERPINI1, SERTAD2, SET, SF3B2, SF3B5, SF3B6, SFN, SFRP2, SFT2D2, SGCB, SGCD, SGK1, SGO1, SGO2, SH3BGRL3, SH3D19, SH3GLB1, SH3KBP1, SH3PXD2A, SHCBP1, SIGMAR1, SIVA1, SKA1, SKA2, SKA3, SKIL, SLBP, SLC14A1, SLC16A3, SLC25A1, SLC25A36, SLC25A39, SLC25A5, SLC25A6, SLC26A2, SLC29A1, SLC2A6, SLC35B1, SLC35E4, SLC38A1, SLC39A1, SLC39A8, SLC41A2, SLC44A1, SLC9D1, SLK, SLPI, SMC1A, SMC2, SMC3, SMC4, SMC6, SMIM10L1, SMIM14, SMIM26, SMIM29, SMOC1, SMOC2, SMS, SNAP23, SNF8, SNORC, SNRPA1, SNRPB, SNRPC, SNRPD2, SNRPD3, SNRPG, SNTB2, SNX3, SNX6, SNX7, SNX9, SOD1, SOD2, SORBS2, SOX4, SOX9, SP100, SPAG5, SPAG9, SPARC, SPATS2L, SPC25, SPCS2, SPCS3, SPDL1, SPHK1, SPOCK1, SPTBN1, SPTSSA, SPTY2D1, SQLE, SQSTM1, SRA1, SRM, SRP9, SRRM2, SRSF3, SRSF5, SRSF6, SRSF7, SSNA1, SSR2, SSR3, SSR4, SSRP1, ST3GAL4, STAT1, STC2, STEAP4, STING1, STK26, STK32A, STK38L, STMN1, STMP1, STOML2, STX2, SUCLG1, SULF1, SUMO2, SUMO3, SURF4, SUSD5, SUSD6, SVIL, SYNE2, SYPL1, SZRD1, TACC3, TAF7, TAGLN2, TALDO1, TAPBP, TAX1BP3, TBC1D1, TBCB, TCEAL2, TCEAL7, TCF19, TCF4, TECR, TFDP1, TFF3, TFPI2, TFRC, TGFB1I1, TGFB2, TGFBI, TGIF1, TGM2, THBS3, THRAP3, THY1, TIFA, TIMCC, TIMM10, TIMM13, TIMM23, TIMM8B, TIMP1, TIMP2, TIMP3, TIMP4, TIPARP, TIPRL, TK1, TKT, TLN1, TM4SF1, TMED2, TMED3, TMED9, TMEM106C, TMEM109, TMEM123, TMEM126B, TMEM14A, TMEM14C, TMEM160, TMEM165, TMEM18, TMEM183A, TMEM208, TMEM43, TMEM47, TMEM50A, TMEM54, TMOD3, TMPO, TMSB10, TMSB4X, TMTC3, TMX1, TMX3, TNC, TNFAIP2, TNFAIP3, TNFAIP6, TNFAIP8, TNFRSF11B, TNFRSF12A, TNFRSF9, TNIP1, TOB1, TOB2, TOMM20, TOMM7, TOP2A, TOPBP1, TP53BP2, TPD52, TPGS2, TPI1, TPM1, TPM2, TPM3, TPM4, TPPP3, TPR, TPT1, TPX2, TRAF1, TRAPPC1, TRAPPC3, TREM1, TSC22D3, TSPAN2, TSPAN3, TSPAN4, TSPAN6, TSPO, TTK, TUBA1B, TUBA4A, TUBB, TUBB2B, TUBB6, TUBG1, TUFM, TUSC3, TXN, TXNDC17, TXNDC9, TXNIP, TXNL4A, TYMS, UAP1, UBAP2, UBB, UBE2C, UBE2D2, UBE2E3, UBE2I, UBE2L3, UBE2Q2, UBE2S, UBE2T, UBE2V2, UBXN4, UCHL5, UCP2, UFD1, UGCG, UGDH, UGP2, ULBP1, UQCC2, UQCRB, UQCRC1, UQCRFS1, UQCRQ, URM1, UROD, UROS, USP1, USP53, VAMP5, VCAM1, VCAN, VCL, VCP, VDAC1, VDAC2, VDAC3, VEGFC, VIM, VKORC1, VPS28, VPS29, VPS35, VRK1, WARS1, WASF2, WASHC3, WDR1, WDR41, WDR43, WDR76, WIPF1, WSB1, WTAP, WWP2, XPO1, XRCC5, YBX1, YIF1A, YIF1B, YPEL5, YTHDC1, YWHAB, YWHAE, YWHAG, YWHAH, YWHAQ, ZBED5, ZBTB2, ZC3HAV1, ZEB1, ZEB2, ZFAND2A, ZFP36, ZFP36L1, ZFR, ZIC1, ZMPSTE24, ZNF106, ZNF331, ZNF367, ZNFX1, ZNHIT1, ZWILCH, ZWINT
Column: DataSheet6.XLSX-Sheet1-Supplementary_Table_5_DEGs_among_the_R-C_F1-C_and_F2-C_in_pseudotime_trajectory
Caption: Click here for additional data file

Paper: PMC8899542
